Gene lists read by software from the paper's tables and supplementary files (Rummagene). Names were converted to human gene symbols, whatever the organism studied; row order is not kept.

Genes (10): CD4, CXCL9, IL2, LRRN3, MS4A6A, NAMPT, S100A12, STAT4, TOX, YME1L1
Column: 41467_2023_43406_MOESM4_ESM.xlsx-5_Selected_clusters_of_note-Unnamed_4

Genes (10): CCR7, CXCL10, FCGR2A, FOSB, HIF1A, IL2RA, IL4, KLRG1, RUNX2, TMEM45B
Column: 41467_2023_43406_MOESM4_ESM.xlsx-5_Selected_clusters_of_note-Unnamed_5

Genes (9): AK5, ASGR2, CD36, CXCL11, EOMES, FOXP3, GATA3, IL17A, NPM1
Column: 41467_2023_43406_MOESM4_ESM.xlsx-5_Selected_clusters_of_note-Unnamed_6

Genes (8): CCL5, ICOS, IL13, IL17RA, NOG, RUNX1, SELL, TIGIT
Column: 41467_2023_43406_MOESM4_ESM.xlsx-5_Selected_clusters_of_note-Unnamed_7

Genes (6): BEX3, GBP4, IL9, NCOR2, PDCD1, PGD
Column: 41467_2023_43406_MOESM4_ESM.xlsx-5_Selected_clusters_of_note-Unnamed_8

Genes (6): IDS, IER2, IL1B, ITGA1, ITK, VSIG1
Column: 41467_2023_43406_MOESM4_ESM.xlsx-5_Selected_clusters_of_note-Unnamed_10

Genes (6): ANPEP, FBLN5, FOXP3, IL6, LCK, RIOK3
Column: 41467_2023_43406_MOESM4_ESM.xlsx-5_Selected_clusters_of_note-Unnamed_11

Genes (5): CSF3R, EPHX2, LEF1, TNF, VEGFA
Column: 41467_2023_43406_MOESM4_ESM.xlsx-5_Selected_clusters_of_note-Unnamed_12

Genes (5): CSTA, KLF4, NELL2, NUAK2, PTGS2
Column: 41467_2023_43406_MOESM4_ESM.xlsx-5_Selected_clusters_of_note-Unnamed_13

Genes (5): CXCL5, DENND3, IL23A, PIK3IP1, PTX3
Column: 41467_2023_43406_MOESM4_ESM.xlsx-5_Selected_clusters_of_note-Unnamed_14

Genes (5): CCL20, CD27, CXCL1, HPCAL4, NLRP3
Column: 41467_2023_43406_MOESM4_ESM.xlsx-5_Selected_clusters_of_note-Unnamed_15

Genes (5): CXCL2, CXCL3, NR4A1, PASK, SH2D1A
Column: 41467_2023_43406_MOESM4_ESM.xlsx-5_Selected_clusters_of_note-Unnamed_16

Genes (5): ANKRD55, CD8A, DUSP2, NR4A2, PPBP
Column: 41467_2023_43406_MOESM4_ESM.xlsx-5_Selected_clusters_of_note-Unnamed_17

Genes (5): ATF3, CCL2, CDC42, CLMB, RASGRP1
Column: 41467_2023_43406_MOESM4_ESM.xlsx-5_Selected_clusters_of_note-Unnamed_18

Paper: PMC10808220
